Gene lists read by software from the paper's tables and supplementary files (Rummagene). Names were converted to human gene symbols, whatever the organism studied; row order is not kept.

Genes (9): CFTR, DNAH5, H6PD, DNAH9, PANX1, RSPH9, TP63, DNAH1, KPNA7
Column: 13048_2024_1462_MOESM1_ESM.docx-0-1063_variants_in_911_genes

Paper: PMC11373391
